Source: Rummagene, which extracts columns of genes from supplementary tables. Genes are given as human symbols even where the study used another organism, and not in the table's order.

Genes (17): CREBBP DNMT3B HRCT1 HSPG2 INSR KCTD17 KLHL30 L3MBTL2 MAGEC1 MARCHF7 MRPL38 NPHP4 NUB1 PLA2G4B SKIC3 TBC1D1 ZDHHC12
Column: fimmu-15-1496204.nxml-Table_5-Antigen

Genes (18): ADM2 ALDH3B2 B4GALNT3 CD177 CRYBB3 IFT80 IPO8 IQCF2 ITGAL KRT40 LHB PCNT PPP1R15A PRICKLE3 PTPRU TRIOBP ZNF416 ZNF878
Column: fimmu-15-1496204.nxml-Table_6-Antigen

Genes (8): APBB1IP BRAF RP1L1 STRA6 TDG ZFPM2 ZNF300 ZNF41
Column: DataSheet1.docx-5-Gene

Paper: PMC11747570
